Paper: PMC10059790
Source: Rummagene, which extracts columns of genes from supplementary tables. Genes are given as human symbols even where the study used another organism, and not in the table's order.

Column: jcm-12-02354.nxml--Category
Genes (6): IL5 IL10 IL2 IL17A IL4 IL9
